Paper: PMC10290086 (part 2 of 3)
Gene lists read by software from the paper's tables and supplementary files (Rummagene). Names were converted to human gene symbols, whatever the organism studied; row order is not kept.

Column: 42003_2023_5043_MOESM4_ESM.xlsx-Suppl_Data_3-Unnamed_13
Caption: To identify the key cellular processes influenced by NUP98 or RAE**1**  Supplementary Data 1-7
Genes (1164): DAP, SMAD6, SLC25A40, IRF2BP2, WDR74, SAMD5, MRPS27, TCF4, MPZL1, MAP2, CDKN1A, EIF4ENIF1, CDK17, NT5C3A, MGAT1, KDELR2, ECI1, CHST15, PPIAL4G, ZBTB25, IGFBP3, NOTUM, NEDD4, KMT2B, ZNF367, THAP7, KLHDC1, SLC36A4, KDM1A, RNF168, KAZN, DAPK3, CUL5, ATF7IP, LBR, ACTR10, INSR, BICD2, LMNA, FRMD8, RNF38, RHOBTB1, PPP1R18, FKBP7, PABPC4, FBL, SLC75A1, SLC1A4, POLI, MYO1C, HROB, JAK2, QSER1, PKN3, HOXA9, AGAP1, KMT5B, PIP4K2B, PLK2, SLCO3A1, RPS17, OLFM2, IREB2, CTSV, CDKN3, PHPT1, EEIG1, PXK, ZNF316, TDRD7, ALDH4A1, ERRFI1, ZNF468, NENF, NR2C2AP, KLF9, LPCAT4, AHCYL2, SLC10A7, EIF5B, PPP1CB, RHOF, CELSR2, KLF13, PDGFB, BCL2L11, CTBP2, EZH2, SRSF11, MATCAP2, LSM14B, C12orf57, ESR2, GNE, HR, ABL1, NIBAN2, PDXK, TTC39C, ZNF384, SIPA1L3, FGFBP1, WRNIP1, PIGU, ANKRD37, YBX3, THBD, ST6GALNAC4, TMEM97, ARRB1, MRPL48, BLVRB, AGPAT3, HES7, ERCC1, CHD9, CUTA, C14orf93, GALE, H1-2, MARCHF10, ENOSF1, LGALS7B, GJB3, MICAL3, CCDC77, VPS37C, MBP, MICALL1, ZNRF2, NUBP1, TIMM17A, CYB5A, RAI1, DDR1, RPS27L, BEND3, SH3TC1, MMAA, MRPS18A, RCN1, ERC1, NSUN4, ENOPH1, PPP2R5A, SGSM3, L3MBTL4, DTWD1, CARD10, BCL9, TIGD2, PDHA1, GLI4, TRAF3, C4orf36, BCAR3, GOLGA7, SGPL1, HDHD5, TOP6BL, RIOK1, SUN2, NCOR2, NXN, ASH2L, ACTN1, RASIP1, LFNG, MIS18BP1, PCNT, DHDDS, GATA5, ATP7B, ADGRL1, ATP2A2, PARP1, MTDH, ANKRD28, FYB2, PPP1R9B, ZNF77, HOXD8, ETFB, NETO2, NEIL3, ZBTB14, BHLHA9, TRPV3, CYTH1, SEMA3F, FBXO15, TCF3, TMCC3, KCNN1, TSC22D1, SLC15A1, DUSP10, TNS4, ASF1A, NKX1-1, TRAF7, RDH10, ADARB1, ZNF57, RIOX2, CFAP97, KHK, TNFRSF18, H1-3, HMGA2, KRT80, ARHGDIA, OXSR1, CXADR, WNT11, IDH3A, BBS5, TIMP3, HILPDA, STARD13, FRMD4A, ATL2, PNOC, JPT2, CCN1, ZCWPW1, SEH1L, ATP5F1E, MAN1A2, SMARCA2, TENM4, MTSS2, CEP192, STMN1, CFL1, PRKAG2, S100A10, UHRF1, SACS, NSD3, SLC25A45, TUBB6, PUSL1, TFCP2L1, TMEM129, NLE1, INTS13, CHIC2, ATP6V1E2, IVNS1ABP, AMER3, KREMEN2, C3orf38, TAF6L, ASB13, SERINC2, ELF2, SMARCA4, MSLN, FARP2, FAM120B, SMCHD1, PSTK, PARD6B, DUSP7, ERBB3, CFAP126, NR2F6, BCL11A, PLEKHA1, HP1BP3, ARID3A, SVIL, ANTXR1, TGFB1, PLXNB2, SLC16A1, RNF187, PLCD3, EFNA5, CASZ1, NXT1, KCTD1, S100A6, PSAP, CTDSP1, SLC30A6, ACTG1, TSPAN14, LRRC56, TPT1, SLC9D1, RECQL5, POGZ, KRT78, FIGNL2, FAM107B, CBLB, SYNGAP1, EPAS1, FLRT2, SLC27A1, CLCN1, APEH, NLN, MAFK, ATXN3, REPS1, FOXQ1, FCHSD2, OCEL1, ASAP2, CBFB, AGBL5, ZDHHC7, FOXO1, AMZ2, NADK2, KXD1, EEF2K, DPYSL2, CTNNB1, PALD1, ZNF580, COL12A1, MCUR1, TBPL1, DCP2, CLBA1, NR3C1, BACC1, RTN4, LRBA, KIFC3, CYP51A1, SNAPC2, ANG, PPM1B, NFKBID, KIAA1328, CERCAM, SLC2A4RG, THTPA, EARS2, BTG3, GAPDH, TOLLIP, TMED7-TICAM2, DNAJC7, TRIB1, MDC1, ASMTL, DLG1, FECH, GTF2H5, SDC1, TIAM2, SCNN1A, CYTH4, LRRFIP1, CMAS, UBE2I, GADD45A, ELF3, DYSF, IFT140, CDC42BPA, IFT25, ENTPD6, TMEM204, NOP53, CEP19, CAMK1D, TEX14, NKAIN1, ESYT2, NEK6, APBA1, C19orf81, SDHB, CACNA1G, TBC1D24, CBX3, HNRNPUL1, AREG, TNIK, CUX1, TGIF1, PTPN1, HMGB1, REEP5, EPHB1, MIF, STUB1, MGLL, TDRP, KDSR, DNMT3A, FBXO25, SERTAD2, COMMD10, HINT2, DGCR6L, NEK8, SHISAL1, SEL1L3, TYMP, FTL, ZBTB47, GPHN, ENTPD5, ADK, CRYBG1, RNMT, ZNF783, FNIP2, ARRDC4, PRDM11, TIPARP, RNF213, LAMC2, ANXA5, NAB1, DNAJB6, TMEM170B, TRIM45, RTP1, LTBR, CNIH3, SPEN, LENG8, MED10, KRT5, TMTC4, PLCXD1, PHYHD1, RNF126, AMN, CD2, NXNL2, FAM53A, ATAD3A, ZNF584, TMEM50B, DUSP8, PIP5K1A, CLK3, GRHPR, PTGER1, KCTD11, CWH43, CDC73, GCLC, NR2F2, HTRA1, GFPT1, CSNK1E, HUS1, SRSF5, CDK14, LZTS2, CCN4, PATL1, CHAMP1, MET, TEAD1, CAVIN3, PPARGC1A, DDX59, TP53I13, ATG5, ZDHHC14, ZNF326, KLF12, ARHGEF10, PRR5L, CTCF, PTPRU, EXD3, SNX8, SDCBP2, ANXA2, LRP3, PRRT2, TNS2, FBXW8, DPF1, DNAJC5, ARID1B, ARL16, STEAP2, NUP58, CNOT12, ZNF141, RAP1GAP, PRDX5, SNAI2, NFATC1, RUSC1, TSNARE1, PLEKHG4, CHSY1, ACSL1, PHYHIP, FZR1, RNF217, THAP9, GSTP1, GPI, S100A14, ANXA4, IER5L, KRT17, ZER1, YPEL2, BTBD19, PRSS38, NTAQ1, MCMBP, EDN2, TONSL, IRF1, GDPD5, ADCY3, TAX1BP1, EML6, MTERF4, FOS, TENT5A, ZC3H15, B9D1, TMSB10, CLIP4, KDM5B, SLC33A2, TTC3, CALM3, KPNA3, ZDHHC20, RARG, ACTB, ASIC4, ARID2, FOXK2, SGMS2, DEPDC5, SLC19A1, NDRG1, OR4D9, CYREN, P2RY2, KRT14, BBC3, RAB18, SCAF1, DGKH, PEX10, CAMTA1, FYTTD1, NOA1, COL18A1, GRAMD2A, CENPX, PLCL2, SEC24B, GTF3C4, MAL2, TUBB, PRR14, CAND1, INPP1, NF1, DLX2, ANP32B, ZNF469, ZDHHC24, SNORC, RPAP3, WWC3, GBX2, NFIB, DSC3, PTGER4, WNT7A, DIAPH1, TXNDC2, PAXX, PKMYT1, TST, ESRP2, MIDN, EIF2AK1, METTL21A, ADRB2, TRMT112, ODC1, DNMT1, RAP2B, KIAA1191, CPNE8, TYRO3, ZNF558, TIFA, C2CD5, VGLL4, SINHCAF, PYCR3, RNFT1, GZF1, CALR, IFT46, URM1, PANX1, LYPD6, MTMR6, UPP1, NRIP3, DCAF1, L1TD1, RAPGEF6, CDT1, PPDPF, LPCAT2, CRLF1, S100A11, CDCA4, ODAD1, MXI1, CEP83, SGK3, CIRBP, ZNF860, DEGS1, PALLD, VEGFA, SLC39A14, CD82, LGALS8, L3MBTL1, GNB4, THBS1, TM7SF2, REV1, SYNJ2, PITRM1, AKNA, PLCH2, OTUD1, FAM240C, PTHLH, HDIP1, DISP1, ATXN2L, ZSWIM6, CSK, ARRB2, WEE1, NRARP, ING1, FAAP20, KHDRBS1, CD99, ZNF813, YJU2, SFN, MAP2K1, ZNF799, SS18, RIMKLB, EHMT1, CCDC85C, ARHGEF19, FOXD1, RNF224, DEK, ZP3, CIROZ, SLC30A4, VASN, MARCO, PRSS48, ALDOA, SRL, WWOX, AMOTL1, TRAPPC10, INSIG1, ZNF540, TRAP1, DBNDD2, BAG3, PIEZO1, ARHGEF1, SAPCD2, NBPF20, GPRIN1, APH1B, H1-4, SCRT2, MEX3C, SPATA18, SCLY, ZSWIM8, CSNK1G2, MTR, MSN, L3MBTL3, ATP9B, TCHH, NECTIN3, GNB1, JMJD7-PLA2G4B, SSH3, ARK2C, HOOK3, NIT2, NFIC, RINL, MCUB, RAB3A, NRM, ERG, KLF4, IKBIP, IAH1, BAIAP3, SLC71A1, PIGZ, MRI1, DDX18, LTC4S, AGK, FKBP2, TEAD3, ZC3HC1, RXRA, GOLIM4, SZRD1, SSH1, RAP1GDS1, SERPINB6, GPR137, YTHDF2, AMD1, ZNF263, PGAM5, WASF1, DOT1L, BAZ1A, ANKDD1A, MACROD2, RCC2, CCNL1, UBE2Q1, SPHK1, PLEC, TXNL4A, TAMM41, ZNF568, CCND1, S100A16, HIBADH, SMIM30, MAMSTR, SSBP4, PRDM2, LETM1, PRDM5, KCTD15, DLGAP1, EOLA1, SHQ1, SCYL1, DDX39B, FIMP1, TRIB2, ZNF276, CASP6, FTH1, SECTM1, ARHGAP23, HAPSTR1, ATF3, CELA3B, PLD6, SLC4A7, S100A2, RIC1, RIPK1, NOL3, MRM3, PSTPIP2, PAOX, KLF15, MUC1, DUSP5, CLXN, RPRD1A, ARHGAP30, RPS6, MADCAM1, CDK5R1, TBCD, C1orf159, ZBTB7B, BLOC1S4, GPX4, FOXO3, F2RL1, CFAP418, CAMSAP1, TMEM214, FBXO33, APOLD1, MPND, SHLD2, TMEM244, AHCY, MUC5AC, ULK2, RND3, ZNF250, MAML3, GATAD2A, SEMA4C, ARHGAP25, PLS1, KLHL21, FBXO48, TNFRSF6B, PARVB, JMJD1C, RNF145, ANKRD31, BCORL1, GNAI1, P4HA1, LRP12, SH2B3, RNASEH2B, SLC6A15, TUBB4B, APBB3, PROSER2, AGAP3, SPRY3, FTSJ1, FAM133B, FSTL3, EVA1C, RIPK4, ST3GAL1, UBE2R2, JARID2, VPS8, LGALS7, GNB1L, FOXP1, KLHL36, KLF16, POLR3H, HMGA1, RGS20, FOXN2, HPD, PMVK, NIPAL1, ZNF487, VDAC2, TMEM64, PFN1, ARHGAP21, KCNIP2, FBRS, NAB2, RPS6KA2, EEF1A1, RGS10, RRM2, NAA30, ZFP36L1, PNRC2, C5orf24, PSMA7, COMP, ZNF667, CDC42BPG, LONRF1, SYNCRIP, POFUT4, TTLL4, TICAM1, MDH1, RUNX1, TEX264, MED15, VDAC1, PRR5, STK24, RPS19, BAHCC1, SMARCD3, MZT1, SLC12A2, TAGLN2, TRIM24, NAPEPLD, BCL9L, SIAH2, RBPJ, TSLIG3A, DSTN, COTL1, SLBP, TFAP2A, ACKR3, ZBTB12, MAF, DGKQ, HHIPL1, GMPR, ATF6, HAGHL, CHRAC1, PRKCZ, R3HDM4, PRDM15, RAC2, FOSL2, PFN4, MYL6, MYCBPAP, RASA3, ASB2, POU3F1, ZC3H4, STX7, RAN, KRT16, MMGT1, MT2A, MYADM, OTUB1, SPRY1, TLK2, SMAD7, IRF2BPL, NME2, ATF1, TP53I11, SPAST, CREG1, PYY, SLC25A22, EIF2B4, KDM6B, ZNF33A, B3GALNT2, MNT, PHF1, IGF1R, GRB7, RSU1, FASN, ELOVL5, NUCLEOLIN, SMC5, ECHDC1, THEM6, JAK1, E2F6, CUL9, IGF2BP3, CFAP20, FCHO2, SRSF1, CYP2W1, PARP6, H1-5, ZNF555, DOCK5, FOXC1, SLC7A1, TSKU, CAMK2N1, NCAPG2, SPG21, PLD4, CD34, NOP16, CAMSAP2, SH3YL1, SFXN3, BCL11B, CNOT8, MAZ, NOTCH1, KIFC2, ADCY7, ETS1, CPNE7, RPL26L1, MLST8, IDUA, PRR7, CSGALNACT2, HSPA9, D2HGDH, DTX1, CD58, METTL2B, UBASH3B, TMCO6, NOM1, WASF2, TUBGCP5, RFX2, APRT, FMNL3, RAB43, GLIS3, GTF2I, TMEM248, PCM1, CIMIP1, ZNF420, MEIS3, SSBP2, MARCKSL1, KCTD18, ELP3, RBM4B, SLC52A3, FAM50B, CCDC106, POU2F3, DGKE, C14orf180, ZBTB35, ZNF395, VGLL2, CD47, PARP12, TXLNA, TAF1B, MIPOL1, SNX1, ASB7, AAK1, ZNF800, RBX1, POLR1G, RASD2, GSN, PARD6G, ARHGAP10, HHAT, KIF26B, FAT1, RPL26, BLTP3A, SLC7A6, COLGALT1, RGPD1, ASXL1, NFIA, ZNF696, UBE2N, RGL2, KRT6A, ANAPC2, SCD, CIC, CFAP77, SBNO2, RNH1, SAP25, DEFB125, KITLG, UBE2D3, TENT5B, PLOD2, STC2, EI24, SAMD13, TEAD4, PHF13, CNDP2, JAG2, USP25, SLC25A39, TCF25, PACS1, TJP1, PTPRS, RAB6A, FADS2, DNPEP, HES2, TTC34, PALS1, MAN2C1, CSRNP1, FAM117B, HS6ST1, HEXIM1, PXDN, MBD3, POLD2, SMDT1, STAG1, IGSF9, FBXO4, GADD45B, H2AC21, LAMA3, MAPK6, DDHD2, MSH6, GJC1, CDH4, SCML1, SLC6A9, HECTD2, PITX2, NBPF1, LRRC27, EXPH5, NCR3LG1, ARHGEF17, CD9, FGF22, NR4A3, SH3RF1, KLF10, CELSR1, GALNT2, ABCD3, KLK10, PLEKHF1, KIAA1586, CAPN7, IRS2, ZMAT3, USP4, CATSPERZ, PHOSPHO2, UNCX, SEPTIN9, SLC25A24, NOTCH3, RPLP1, USP54, ARPC5, PQBP1, HK2, TNK2, BACE2, GPX5, IST1, PAIP1, FGFR2, CZIB, PLCG1

Column: 42003_2023_5043_MOESM4_ESM.xlsx-Suppl_Data_3-Unnamed_14
Caption: To identify the key cellular processes influenced by NUP98 or RAE**1**  Supplementary Data 1-7
Genes (1167): TMEM204, CMAS, TRAF7, CDC73, SLC30A4, GSTP1, L3MBTL4, PLXNB2, CAMK1D, CASP6, VPS8, NEIL3, IST1, PQBP1, TMEM248, DAP, ODAD1, CDCA4, RAI1, USP25, COLGALT1, LPCAT4, DDX18, PATL1, DBNDD2, KMT2B, ZC3HC1, TM7SF2, CDT1, PARP6, FOXO1, HAPSTR1, MICAL3, TAF1B, S100A2, IGF2BP3, JPT2, CPNE8, ZSWIM8, KLHL21, SERINC2, CDC42BPA, STEAP2, APEH, TEAD3, PPP1CB, MAML3, DOCK5, SNX8, CDK17, FAAP20, GNB1L, TRIM24, DUSP5, CDK14, FAM133B, CUL5, UBE2N, BTG3, KDM6B, TMEM129, TRAPPC10, PPP2R5A, RSU1, HDIP1, PUSL1, MDH1, DPF1, CAND1, VGLL4, HS6ST1, KRT78, FOS, KITLG, L3MBTL1, GADD45A, FMNL3, TDRD7, ENOSF1, ZNF667, DGKE, PPP1R18, GPX4, TMEM170B, INPP1, RAP1GDS1, MIDN, GOLIM4, WWOX, ATF7IP, COTL1, CHIC2, AMN, TUBGCP5, ERG, DEK, PLCXD1, DNPEP, TPT1, ARHGDIA, ANAPC2, TNFRSF18, PLCG1, SRSF1, PFN1, RAB6A, CNDP2, ACTN1, SH3TC1, KLHL36, CAVIN3, NKAIN1, CELSR1, KHDRBS1, SH3RF1, MADCAM1, TEX14, RIPK1, GPRIN1, KCTD11, FKBP2, NOP53, DNAJC5, RNH1, NUP58, SIAH2, IREB2, RASD2, BCAR3, ZDHHC24, ZBTB35, RAN, DTX1, SUN2, ZNF326, HTRA1, WWC3, ARHGEF19, RECQL5, KCTD1, NAPEPLD, CTNNB1, R3HDM4, PPM1B, BLOC1S4, FAM120B, CFAP77, PDGFB, JMJD1C, RNFT1, TIGD2, ELP3, TAX1BP1, GPR137, PTHLH, ZNF558, CBLB, SERPINB6, ELOVL5, LENG8, MAPK6, KLF13, SHQ1, SLBP, MYO1C, PLOD2, INSR, KPNA3, TNIK, NOTCH3, CYP2W1, TUBB, CD2, PMVK, KIFC2, UHRF1, FARP2, TGIF1, SMARCD3, NIT2, PPARGC1A, EIF2B4, CRYBG1, SLC25A45, SLC30A6, ST3GAL1, NME2, IGFBP3, TMCO6, C1orf159, SLC7A1, ANXA4, SAMD13, NLN, BCL11B, TSNARE1, LTC4S, C3orf38, QSER1, POLR1G, NDRG1, SMIM30, ATP7B, TMCC3, HMGA2, CLXN, NFKBID, NXN, ARHGEF10, RGPD1, ANXA2, MRI1, PTPRU, ANKDD1A, DIAPH1, ASF1A, TLK2, SDC1, ACKR3, IFT140, MAZ, H3C2, PLD6, TOP6BL, IDH3A, ZNF276, TMTC4, BLVRB, MAL2, CASZ1, LOC728743, PPDPF, TRIM45, NIBAN2, LPCAT2, MCUR1, CBX3, CD99, ZNF580, PLK2, ATG5, EFNA5, DCAF1, PHYHIP, TAF6L, MCMBP, LGALS8, LYPD6, CRLF1, KHK, FOSL2, CLCN1, FTL, CSRNP1, EML6, GTF3C4, ARL16, SSH1, JARID2, EIF4ENIF1, HHIPL1, MPND, NFIC, EDN2, KRT16, GMPR, MZT1, AMD1, AGBL5, GJB3, SPEN, ATP2A2, SLC75A1, PRR7, CCN1, KLF12, TIPARP, HOXD8, BCL11A, GATA5, TTC34, VPS37C, ENTPD5, CDH4, RAB43, S100A6, NENF, PSTPIP2, NR2C2AP, COL12A1, RDH10, TTLL4, KRT80, MYADM, RINL, NRIP3, TRIB2, EXPH5, CELA3B, CTCF, HILPDA, SPHK1, SAPCD2, ETS1, ZCWPW1, H1-5, SLC15A1, MNT, EARS2, KDM5B, NAB2, NBPF20, IRF1, URM1, FNIP2, B9D1, ZBTB12, ZNF860, LGALS7B, UBE2Q1, KIAA1191, HES2, ACTG1, TAGLN2, DUSP8, HMGB1, TRAP1, RNF217, FAM50B, ERRFI1, ESYT2, PDXK, PIGZ, FBL, NCAPG2, JAK2, ERC1, PNRC2, CCDC85C, GDPD5, APBB3, NOTUM, ELF2, AMZ2, POU3F1, NOM1, PHPT1, SMAD6, POFUT4, IGSF9, PIP4K2B, RASA3, ODC1, FAT1, POLR3H, TENM4, PRSS48, YJU2, ATF1, CD58, C14orf93, MED10, ADARB1, EIF2AK1, PLEC, SLC6A15, HNRNPUL1, SLC25A39, YPEL2, RCC2, DHDDS, TTC3, BEND3, PALD1, HDHD5, ZNF384, FLRT2, UBE2I, CNOT12, MGLL, HROB, THTPA, STC2, PCM1, SHISAL1, TIFA, CPNE7, TST, ZC3H4, TMED7-TICAM2, PALLD, PRRC2B, S100A14, TXLNA, KXD1, SECTM1, FYTTD1, MDC1, ECI1, E2F6, MIF, SSH3, CCND1, ARRB2, KLF4, GADD45B, GNB1, S100A16, CERCAM, CTBP2, GRAMD2A, POU2F3, EXD3, MIPOL1, EI24, CD47, PYCR3, DPYSL2, SOD2, PSMA7, TNS4, GOLGA7, AHCY, NEDD4, CELSR2, CSK, BCL9, PRSS38, ZNF800, ABL1, WRNIP1, SMC5, B3GALNT2, FBRS, MARCO, CFAP126, EVA1C, RPAP3, TUBB6, EPHB1, GALNT2, AGAP1, ING1, BAHCC1, TXNDC2, TUBB4B, CAMSAP2, KIFC3, FSTL3, C5orf24, SGK3, ZNF813, SS18, NLE1, SCYL1, MT2A, FAM107B, ARK2C, NSUN4, OCEL1, CREG1, NCOR2, CHD9, RAPGEF6, FOXN2, PANX1, SEL1L3, ZSWIM6, SLC7A6, TGFB1, PHOSPHO2, SLC71A1, TP53I11, RTP1, BBS5, SSBP4, TXNL4A, SH2B3, LRBA, PXK, PARP12, C2CD5, RASIP1, WNT7A, MYCBPAP, KAZN, HPD, NR2F6, SNAI2, TMEM244, CHST15, SFN, SNORC, ZNF555, H1-2, RTN4, ZNF395, ARHGAP30, SLC2A4RG, IER5L, TFAP2A, ECHDC1, THBS1, MSLN, GBX2, KDSR, TTC39C, SVIL, ATP6V1E2, KMT5B, ASXL1, CALM3, ADGRL1, OR4D9, GNB4, PARVB, TIMM17A, AAK1, ZNF77, PLEKHG4, COMMD10, PRKCZ, APOLD1, SGSM3, LMNA, MGAT1, TMEM50B, UPP1, SLC52A3, FAM53A, HP1BP3, KIAA1328, RAB18, TMEM214, MAP2K1, MAF, KRT17, UBASH3B, RIOX2, ZC3H15, VEGFA, SLC25A22, LAMC2, SLC16A1, CFL1, ELF3, OTUB1, IVNS1ABP, CCN4, DDHD2, PROSER2, CFAP97, SDCBP2, EEF2K, TJP1, P4HA1, ADRB2, CACNA1G, MIS18BP1, LTBR, LZTS2, ZNF316, TOLLIP, FOXQ1, SLC25A24, TAMM41, ARPC5, MAP2, PLCH2, ARHGAP21, FBXO48, MRPS27, NOP16, WNT11, PSTK, STX7, NOA1, CUL9, GATAD2A, PARD6G, ALDH4A1, NRARP, FECH, SNAPC2, METTL2B, STAG1, BCL9L, ESR2, RPS17, TCF3, RFX2, PLD4, CALR, CENPX, ATF6, ZNF584, FRMD4A, MRPS18A, ACTB, ARHGAP10, SEMA4C, C12orf57, SLC27A1, FRMD8, NEK6, NOTCH1, SLCO3A1, ARID1B, HK2, TP53I13, AKNA, ZBTB7B, PRDM5, IAH1, MACROD2, TCHH, S100A11, PLEKHF1, PFN4, DUSP7, ZNF469, LRP3, KCNIP2, PAOX, PNOC, LFNG, PIGU, SPATA18, LRRC27, DNMT3A, RNF145, PHYHD1, TONSL, ZBTB47, CTSV, PRDM2, PGAM5, PAIP1, RPLP1, CSNK1G2, PARD6B, CAMK2N1, IDUA, TSKU, SH3YL1, KLF16, NUCLEOLIN, GCLC, SAP25, KDELR2, CDC42BPG, DNMT1, NXT1, AGPAT3, GALE, RIPK4, CD82, SEC24B, PSAP, KLHDC1, ATAD3A, ASB7, SYNGAP1, YBX3, TRAF3, C4orf36, PARP1, PABPC4, TENT5A, OTUD1, SCRT2, RPRD1A, DNAJB6, ZDHHC7, NFIB, GJC1, TNS2, L1TD1, CDKN3, RHOF, C14orf180, TRMT112, INTS13, GAPDH, NR3C1, NSD3, RNMT, LRRC56, DGKH, DLGAP1, ASB2, PYY, IRS2, ABCD3, ARHGEF17, ETFB, FZR1, ASIC4, RNF213, SMAD7, BAZ1A, AMOTL1, ATF3, NTAQ1, MTMR6, CDK5R1, PCNT, PTPN1, RHOBTB1, ALDOA, DGKQ, TMEM97, PHF13, GCNT4, JAG2, SCML1, MSN, DGCR6L, ZNF487, SINHCAF, KCNN1, SAMD5, YTHDF2, MAMSTR, CIC, KLK10, CAPN7, BICD2, RIC1, MED15, USP4, ANP32B, PRR5, ZNF696, RPS19, ADK, TIMP3, METTL21A, SMARCA2, FYB2, SYNCRIP, MYL6, ERCC1, FCHSD2, UBE2R2, ZNF468, CHRAC1, GTF2H5, ZNF420, PIEZO1, HMGA1, TDRP, CSNK1E, PTGER1, DEGS1, EEF1A1, CUTA, NEK8, CYTH1, SIPA1L3, SZRD1, FKBP7, GSN, KLF15, PPIAL4G, ACSL1, ESRP2, OXSR1, FGF22, NF1, SRSF5, RPS6, INSIG1, L3MBTL3, D2HGDH, HUS1, MMAA, TCF25, WASF1, SGMS2, ZNF367, COMP, RNF38, ARHGAP23, PLEKHA1, SBNO2, ZNF250, DAPK3, PACS1, ZER1, IRF2BPL, WDR74, IFT46, NBPF1, IRF2BP2, ARID2, RIOK1, BAIAP3, FGFBP1, PLS1, ZNF540, PRDM15, PRRT2, TIAM2, SLC19A1, IFT25, CYTH4, RNF126, AHCYL2, LBR, BACC1, RXRA, PITX2, WASF2, ARRB1, FBXO15, CNIH3, ENOPH1, NAB1, GRB7, CIRBP, GTF2I, HINT2, SERTAD2, ZNF568, DLX2, TBCD, SLC4A7, LAMA3, FTH1, ANTXR1, CARD10, PXDN, HIBADH, KCTD18, PHF1, TMEM64, ZBTB25, MTSS2, ZNF33A, SDHB, DUSP10, AGK, CYB5A, CWH43, NADK2, MBD3, MAN2C1, THAP7, MEIS3, SSBP2, BHLHA9, PRDM11, ARHGAP25, ZFP36L1, CCDC106, STUB1, RGL2, BLTP3A, TCF4, MSH6, POGZ, CD9, LSM14B, TNK2, ZNF799, FOXK2, SACS, RBM4B, MEX3C, CLBA1, BACE2, KIAA1586, CEP83, RAB3A, TENT5B, ASAP2, POLI, POLD2, PTPRS, ADCY3, PRKAG2, FGFR2, ST6GALNAC4, ACTR10, SLC12A2, RPL26L1, MAFK, LGALS7, TYMP, CYREN, PRR14, NXNL2, ANG, SRL, TEAD1, EPAS1, DDX39B, ENTPD6, KLF9, VDAC2, SPRY3, MPZL1, FOXO3, ZNF141, FIGNL2, CTDSP1, CFAP418, HHAT, HAGHL, FASN, GRHPR, NECTIN3, SCNN1A, ATP5F1E, BCL2L11, SMCHD1, PDHA1, PAXX, KRT14, APBA1, KRT5, SLC9D1, UNCX, KREMEN2, TSPAN14, RND3, TYRO3, ASB13, SMDT1, LRP12, C19orf81, SPRY1, FOXP1, RAP1GAP, KCTD15, DEPDC5, STK24, PTGER4, SCO2, ARID3A, RBPJ, TBPL1, GNAI1, RPL26, PRDX5, DSTN, H1-3, NIPAL1, CAMSAP1, MTDH, PALS1, GFPT1, TBC1D24, PITRM1, NR2F2, PIP5K1A, ATP9B, CHSY1, STARD13, AREG, PEX10, FOXD1, KLF10, ZNRF2, NETO2, EEIG1, LETM1, VDAC1, NCR3LG1, SLC33A2, RUNX1, MUC1, SEMA3F, FBXO4, RGS10, DSC3, GZF1, GPHN, SLC10A7, HECTD2, SFXN3, RNASEH2B, CXADR, RNF224, CUX1, SLC39A14, ANXA5, TRIB1, PKN3, ADCY7, MTERF4, ANKRD28, TRPV3, TEAD4, GLIS3, AGAP3, FIMP1, JAK1, SPAST, DCP2, RPS27L, F2RL1, SLC1A4, KIF26B, NRM, HEXIM1, CEP19, ZNF57, CSGALNACT2, RNF168, ZBTB14, STMN1, P2RY2, TSLIG3A, HSPA9, ARHGEF1, RGS20, SLC25A40, WEE1, ASMTL, THBD, SCLY, MET, RIMKLB, ATL2, BBC3, VASN, CAMTA1, ATXN3, RUSC1, UBE2D3, ZNF783, CATSPERZ, APH1B, MRPL48, PPP1R9B, BAG3, H1-4, GLI4, ZDHHC14, PLCL2, ULK2, NR4A3, SMARCA4, ANKRD31, ZP3, REEP5, ANKRD37, EOLA1, PRR5L, ZMAT3, PLCD3, APRT, THAP9, HR, FBXO33, RAP2B, DISP1, ERBB3, CD34, HES7, USP54, TMSB10, ASH2L, THEM6, MMGT1, ATXN2L, FBXW8, SCD, SNX1, RBX1, GPI, DYSF, DTWD1, S100A10, TNFRSF6B, CCNL1, NKX1-1, MUC5AC, MCUB, MXI1, DDR1, CCDC77, DEFB125, AMER3, SRSF11, CIMIP1, MATCAP2, MRM3, FCHO2, REPS1, ZDHHC20, TEX264, NFIA, MTR, SGPL1, SHLD2, FTSJ1, VGLL2, MARCKSL1, CNOT8, PKMYT1, KDM1A, CIROZ, NUBP1, GNE, EZH2, CLK3, CBFB, NT5C3A, HOXA9, EHMT1, NFATC1, COL18A1, RCN1, NOL3, REV1, CDKN1A, DDX59, TICAM1, CZIB, HOOK3, MICALL1, MLST8, CHAMP1, OLFM2, FBXO25, NAA30, MAN1A2, H2AC21, JMJD7-PLA2G4B, SCAF1, CYP51A1, RPS6KA2, RRM2, ARRDC4, DNAJC7, BTBD19, TFCP2L1, SLC6A9, SPG21, SYNJ2, DOT1L, RAC2, SLC36A4, TSC22D1, EIF5B, FADS2, KRT6A, GPX5, ZNF263, DLG1, CEP192, LRRFIP1, BCORL1, FOXC1, IGF1R, RARG, MBP, CLIP4, FAM117B, LONRF1, IKBIP, CFAP20, SEH1L, RNF187

Column: 42003_2023_5043_MOESM4_ESM.xlsx-Suppl_Data_5-Unnamed_1; 42003_2023_5043_MOESM5_ESM.xlsx-Fig3J-Gene_Name
Caption: To identify the key cellular processes influenced by NUP98 or RAE**1**  Supplementary Data 1-7
Genes (97): BBC3, SPATA18, MYCBPAP, COL12A1, MNT, GLI4, KRT80, PSAP, NCAPG2, SLC1A4, CDC42BPG, MEIS3, PTPRS, ANKRD28, ZBTB47, CDKN1A, ZBTB7B, SH2B3, NTAQ1, KLF9, HROB, CRLF1, PARP1, FGFBP1, MZT1, MARCO, KHK, MIS18BP1, GNB4, MACROD2, DEK, TICAM1, ADK, SLC10A7, STMN1, MSH6, NDRG1, ELF3, NETO2, FNIP2, GSN, KLK10, ZMAT3, HMGB1, CASZ1, YPEL2, PKN3, FOXD1, UHRF1, IDUA, RNASEH2B, SPRY3, TCHH, EZH2, SYNJ2, PKMYT1, KCTD11, ZNF667, LYPD6, GRB7, DNMT1, KRT16, MAF, DUSP10, KDM5B, NOTCH3, SVIL, TMEM204, LRRC56, PIGZ, IAH1, TEAD4, FRMD4A, ARHGAP30, CDKN3, SLC25A40, NEIL3, ATP7B, TEAD3, RRM2, KDM6B, FKBP7, SLC4A7, CDT1, PUSL1, ZNF367, JAG2, TONSL, AREG, LFNG, JARID2, SLC25A45, SAPCD2, SRSF1, THBS1, CUL9, ZER1

Column: 42003_2023_5043_MOESM5_ESM.xlsx-Fig1A-Unnamed_0
Caption: number #GSE150799. All other data are included in the Source Data file (Supplementary Data **8**)  Supplementary Data 8
Genes (5): NUP153, RAE1, NUP50, TPR, NUP98

Column: 42003_2023_5043_MOESM5_ESM.xlsx-Fig2I-Overlap; 42003_2023_5043_MOESM5_ESM.xlsx-Fig2J-Row_names
Caption: number #GSE150799. All other data are included in the Source Data file (Supplementary Data **8**)  Supplementary Data 8
Genes (585): MELK, LRRCC1, AASS, SKA1, TFPI2, DNA2, ASPM, AREG, SPRR1A, PSRC1, HAUS8, FBXO5, MARCO, MAFB, FANCA, NYNRIN, DPP4, RNASEH2A, PSAP, EXO1, GCC2, CALML5, OXCT1, POLD3, PLA2G4C, CENPE, SBSN, SORT1, CEP55, POLQ, NCAPG2, NCAPH, LY6G6C, PCDH1, FANCG, KRT16, SLFN13, SLC2A12, IQGAP3, FANCM, NDUFC2-KCTD14, KIF15, DLGAP5, SYBU, NFATC2, ZYG11A, LPXN, KDM7A, ADCY1, C15orf62, RNF223, DPYSL3, UBE2T, ATAD5, ORC6, A2ML1, HAUS4, CENPA, SLC8A1, B3GALNT1, TGM1, CHTF18, GEN1, DEPDC1, KIF14, TROAP, KLK7, ANLN, RFC2, RPA3, MYO5B, TEDC1, RUMY1, MCM3, CCNB2, SFXN2, CCDC152, CCNB1, BUB1, EEF1A2, ATOSA, TUBA1B, KDM6B, TNNT2, DYNC2I2, PARPBP, DOCK3, PCLAF, CPAP, DHDH, ITGA1, C6orf120, TACC3, KALRN, KIFC1, NCAPD2, DERL3, COL12A1, SPRR2G, RRM1, HJURP, SIPA1L2, CST6, PRSS27, SLC16A9, PLK1, HMGCS1, FANCI, DUSP10, PCDHGB7, NDRG4, ELAVL2, DLK2, CPEB2, SLC12A6, ABLIM2, CKAP2L, GRHL3, FAM167A, GPR157, NCAPG, FAM111B, CDKN3, LYNX1, PGLYRP4, CDKN1B, BBC3, KIF18B, PTTG1, MAF, OAS3, NUSAP1, CHEK1, H2BC12, NEK2, TIMELESS, SLC25A40, RAD54B, EPHB3, COL9A2, PM20D2, ZBTB7C, ARHGAP33, ZNF367, MEIS3, SHMT1, MMS22L, CREBRF, H2BC5, ZMAT3, AKAP19, NDRG1, RAD54L, ZGRF1, CDK1, BMF, TONSL, ZNF750, METRNL, GAREM1, HASPIN, CDC25C, AURKB, LFNG, CKS1B, RRM2, SYT8, ECT2, LRIG1, KIF11, CA13, VGLL3, CIT, SUV39H1, MAD2L1, RPL22L1, CDCA3, TRIM47, COQ8A, PLEKHM1, TTK, SLC7A5, TRAIP, SPDL1, CLDN11, ASTN2, DHFR, GRB7, TEDC2, NCAPD3, CDCA7L, RGS12, SPRR1B, NSD2, MCM7, LOC389831, HSP90B1, PLK4, TINCR, MASTL, PLEKHA4, AZGP1, VAT1, GDPD3, CCDC34, CDSN, CENPK, MDM2, TMC4, IVL, TP53INP2, ANO1, ESPL1, TMPRSS11E, NEIL3, SORL1, H2AC6, FOXM1, CENPF, MCM10, MCM5, SLIT2, FANCB, FBXO10, MCOLN1, LIPK, CDCA2, CDC6, ANKRD46, PBK, DSCC1, PTPRM, SKA3, PCK2, BEAN1, RACGAP1, POLE2, XRCC2, ADGRF4, PARP1, RNASE7, TSEN15, MCM2, PRC1, CDC7, ZFYVE1, CRLF1, RHCG, MAB21L4, GBA1, NHLRC1, PLAUR, SLC38A7, DNMT1, LY75, ERCC6L, TMEM200A, GLDC, PHF19, NRGN, C6orf15, PHLDA3, TPX2, C21orf58, PRPS2, PLA2G4E, SGO1, KRTDAP, DDIAS, CRYAB, CENPN, ZNF44, HIC2, TM4SF19, ORC1, NEU1, ATXN1, DBF4B, KIF18A, EME1, ESCO2, EMC9, CLDN9, GABARAP, FGFBP1, SNX10, AP5Z1, MYH14, ZNF432, GABARAPL1, SULT2B1, CLDN4, IGFL2, TSC22D2, PKMYT1, SNRK, DUT, CDCA7, MKI67, KIF22, KIF23, C5orf34, ABTB2, IL6R, KIF2C, SMC2, MCM6, PNMA6A, CDC45, POLR3G, NGFR, NECTIN4, OIP5, SPNS1, RECQL4, TLL1, LBH, CPEB3, GPRC5A, TOP2A, GPCPD1, SLF1, PIMREG, TMEM86A, LYPD6, TRIP13, DPYD, CDKN1A, ZNF844, GINS4, KDM5B, RFC3, SAPCD2, AUNIP, MAP10, GAB2, BRCA2, FEN1, BARD1, MBNL3, SPC24, CHD7, PIM1, SPNS2, MYCBPAP, CENPW, CENPH, PRIM1, AURKA, SLC44A5, ATAD2, DEK, STIL, C11orf96, LGI3, ZFP42, TOM1, UBA7, GPR63, MUC20, TMPRSS13, ZNF492, ZNF841, CDCA8, ASF1B, DENND2C, EDARADD, PLD1, SPAG5, KNL1, PRUNE2, ARHGAP11A, ULBP3, NUF2, TMPRSS11F, E2F8, GNPTG, MXD4, ITPKC, TCF19, PLEKHG1, ITGB3BP, GTSE1, UBE2S, ARHGAP11B, COL6A1, ATG9B, GINS2, CEP78, POC1A, NUDT1, PTMA, JARID2, NOTCH3, PCDHGA6, LMNB1, CASTOR1, BIRC5, FANCD2, SERPINA3, OASL, FLVCR2, ARHGAP30, WDR76, TTF2, SMIM5, APOBEC3G, UBR7, ZEB1, ATP6V0E1, KRT23, CACFD1, BLM, KIF20B, DDX11, S100A7, CDT1, KRT80, EPHX3, CENPI, MYBL2, FAM43A, PIF1, DUSP9, CNTNAP3, KLF9, PKN3, EOMES, HDAC5, MAP3K8, CTSA, VEGFC, HMMR, RFC5, MNS1, KLK13, RENBP, RAET1G, RBL1, CLSPN, BRCA1, RUMY3, HSPB8, PDIA4, SLC43A3, NASP, ADAMTS6, CCNA2, ACTBL2, SPRR2E, SCARA3, GINS1, ELF3, LYST, DMPK, APLN, KNTC1, PSTPIP1, MTFR2, KIF20A, FBXO32, UHRF1, CIP2A, CENPM, NDC80, DIAPH3, BRIP1, ATP6V0E2, DSC2, CHRNA5, AKAP13, CDCA5, RTN4RL1, PBXIP1, KCTD12, PRR15L, NFIL3, RNF222, DTL, CPE, MIS18BP1, PDE1C, HMSD, CCDC18, H2AX, IFI44L, GSDMD, PSMB9, TICRR, LURAP1L, NAALADL2, UBE2C, S100A8, SGO2, SACK1D, CDC20, MTBP, ZNF695, ULK1, SOWAHB, PSMC3IP, CD274, RUMY2, CTNNAL1, JUP, LRP8, ENDOU, SMC4, MND1, GNG11, MAP3K10, TBC1D17, RRAD, CCBE1, STAC, C4orf46, C1orf74, POLA1, YPEL2, PRR11, HROB, THBS1, TMEM45B, ARHGEF4, LIG1, FAR2, HBP1, ZWINT, CNTN1, BTG1, C18orf54, SHCBP1, WDR81, IFITM1, ZSWIM4, OVOL1, TK1, KIF4A, LMO7, XRCC3, CENPP, HNRNPA2B1, EDA2R, TMPO, ZBTB34, PRSS22, MAP1LC3A, NATD1, CENPO, AKAP7, OCLN, CCDC138, PHLDB3, TMEM59L, SEMA3D, MCM8, AXL, LYPD3, VRK1, ZNF385D, UPK3BL1, KDM3A, KCNQ5, ALDH1L2, CLDN1, BMP6, RAET1L, CHAF1A, MIS18A, TXNIP, ABCA12, PSIP1, C5, RAD51AP1, HBB, DLL1, GSDMC, NCCRP1, SLFN11, KIF24, BUB1B, DEPDC1B, GRHL1, SPC25, PI3

Column: 42003_2023_5043_MOESM5_ESM.xlsx-Fig3N-Unnamed_0; 42003_2023_5043_MOESM5_ESM.xlsx-Fig3O-Unnamed_0; 42003_2023_5043_MOESM5_ESM.xlsx-Fig4G-Unnamed_0; 42003_2023_5043_MOESM5_ESM.xlsx-FigS5A-Unnamed_0
Caption: number #GSE150799. All other data are included in the Source Data file (Supplementary Data **8**)  Supplementary Data 8
Genes (5): DNMT1, UHRF1, EZH2, CDT1, RRM2

Column: 42003_2023_5043_MOESM5_ESM.xlsx-Fig4H-Overlap; 42003_2023_5043_MOESM5_ESM.xlsx-Fig4I-Row_names
Caption: number #GSE150799. All other data are included in the Source Data file (Supplementary Data **8**)  Supplementary Data 8
Genes (431): NOTCH3, NATD1, ASTN2, RFC3, SLF1, PTTG1, DSCC1, KNL1, ATP6V0E2, ARHGAP11A, CPAP, NDRG4, TMEM45B, PSRC1, MYBL2, MCM8, FANCA, FLVCR2, PKN3, CDK1, LY6G6C, ZMAT3, RHCG, LOC389831, UBA7, NCCRP1, KIF15, SUV39H1, TEDC1, DHDH, BLM, C18orf54, RACGAP1, TMPO, CENPA, KIF2C, PRPS2, CEP55, CDCA7L, CIP2A, SMC2, LBH, EME1, ASPM, CENPE, ORC6, CLDN11, BMF, PM20D2, MTBP, BTG1, NUF2, PRC1, COL6A1, CENPI, RUMY2, CTNNAL1, EPHX3, POLR3G, IL6R, KIFC1, RRM1, KIF4A, TRAIP, GNPTG, TACC3, PLK4, RTN4RL1, NEU1, PIF1, YPEL2, PCDHGB7, DOCK3, CRLF1, PDE1C, DEPDC1B, GAREM1, HNRNPA2B1, APLN, BRCA2, NEK2, UBE2T, ZBTB7C, ORC1, TXNIP, DHFR, H2BC5, TMC4, SGO1, CDCA5, MCM2, MYO5B, CKS1B, POC1A, MNS1, AKAP7, ZNF750, ATAD2, MDM2, SPC24, CCDC18, TMPRSS13, C1orf74, GEN1, PLEKHA4, B3GALNT1, SPNS2, SPRR1A, CCNA2, H2AX, ARHGAP30, MMS22L, SORL1, SHMT1, RAD51AP1, MYH14, CACFD1, PCK2, MELK, TUBA1B, C5orf34, SCARA3, DDX11, HASPIN, EPHB3, GRHL1, RBL1, AKAP13, ATAD5, CST6, FANCI, CLDN1, COL12A1, XRCC2, POLA1, POLD3, RGS12, FBXO5, RUMY1, CDC6, CCNB1, SHCBP1, DPP4, IGFL2, LPXN, MCM6, SLC43A3, GABARAP, SYT8, RNASEH2A, STIL, ZWINT, GBA1, MAP10, NECTIN4, HAUS8, NFIL3, AUNIP, FANCD2, KCNQ5, PRR15L, CALML5, TP53INP2, ZNF492, RNF222, SPAG5, OASL, SBSN, SPDL1, WDR81, ANLN, CENPW, E2F8, CDCA8, RNF223, PARPBP, DUSP9, FANCG, KIF18A, BEAN1, RAD54L, GAB2, NRGN, MEIS3, PKMYT1, KIF11, OCLN, PSAP, CENPF, KIF14, MAD2L1, DTL, DEK, BMP6, RRAD, FBXO32, UHRF1, WDR76, TCF19, MUC20, NCAPD3, CHTF18, ADCY1, FAR2, DEPDC1, LRP8, MCM7, LURAP1L, LYNX1, NDUFC2-KCTD14, FAM111B, CDCA2, CDKN3, GLDC, DMPK, TRIP13, CHEK1, TTK, GSDMC, MCM10, SLC8A1, ZEB1, KIF23, MBNL3, IFI44L, SPC25, DDIAS, MIS18BP1, SKA3, LRIG1, BBC3, IFITM1, POLE2, VAT1, CPEB3, TPX2, SLC12A6, CENPK, SIPA1L2, NSD2, OVOL1, ASF1B, NHLRC1, LGI3, SLC2A12, PBXIP1, HMSD, LYPD3, C21orf58, RAET1G, FEN1, ADAMTS6, ATOSA, FANCB, C4orf46, AXL, EDARADD, NUSAP1, SMC4, PLK1, DBF4B, DLL1, SLC16A9, ENDOU, DUT, NCAPH, MCOLN1, PRR11, KIF24, CDKN1A, ACTBL2, RAET1L, DNMT1, TMEM59L, ABLIM2, C15orf62, ULK1, TONSL, GRHL3, PDIA4, DLGAP5, EEF1A2, TOP2A, MXD4, KIF18B, IQGAP3, MCM5, ULBP3, SGO2, ITGB3BP, PBK, CD274, NCAPG2, MND1, CLDN9, PCLAF, CDC25C, HSPB8, ARHGAP11B, KIF20B, CIT, AKAP19, MCM3, THBS1, GSDMD, FANCM, KIF22, CASTOR1, GPR157, PHF19, TEDC2, HMMR, ECT2, MAP1LC3A, CHAF1A, CDT1, BIRC5, AURKB, MKI67, DUSP10, TINCR, CDCA7, CNTN1, ERCC6L, ZGRF1, ELAVL2, EDA2R, GINS1, LY75, FOXM1, NUDT1, KALRN, CPE, METRNL, CENPM, DIAPH3, SKA1, MAFB, MIS18A, VEGFC, KRT23, VRK1, NASP, ABTB2, POLQ, CDC45, PLD1, EXO1, DLK2, HROB, MAF, CDCA3, H2AC6, SFXN2, GTSE1, TMEM200A, BRCA1, DPYD, C11orf96, BUB1, TICRR, AURKA, ZFYVE1, NCAPG, SORT1, TRIM47, OXCT1, CENPO, LIG1, RFC5, OAS3, MAP3K8, ANO1, NGFR, HSP90B1, HDAC5, SEMA3D, CDC20, ZNF844, TMPRSS11E, MARCO, CLDN4, NDC80, BUB1B, OIP5, BARD1, SLC44A5, MASTL, SACK1D, TTF2, PIMREG, GABARAPL1, FAM167A, ESPL1, NEIL3, LMNB1, CENPN, FAM43A, MTFR2, DNA2, CCNB2, UBE2C, VGLL3, XRCC3, CLSPN, KIF20A, CKAP2L, DYNC2I2, GINS2, CENPH, KLF9, ZNF367, RUMY3, HJURP, ATG9B, NCAPD2, ESCO2, TMEM86A, TIMELESS, RPL22L1, ELF3, SOWAHB, BRIP1, KRT80, NFATC2, HBP1, AZGP1, RRM2, TK1, PSMC3IP, TROAP
